Gene lists read by software from the paper's tables and supplementary files (Rummagene). Names were converted to human gene symbols, whatever the organism studied; row order is not kept.

Genes (16): ABCC4, HPGD, PTGER2, GNPDA2, PLA2G4A, PTGER1, PTGS1, PTGFR, SLCO2A1, AKR1C1, PTGES, PTGER3, PTGES3, AKR1C3, PTGER4, PTGES2
Column: v1.xml-Table_1-Gene_Symbol

Paper: PMC12256185
